Paper: PMC9983847
Gene lists read by software from the paper's tables and supplementary files (Rummagene). Names were converted to human gene symbols, whatever the organism studied; row order is not kept.

Column: pone.0268384.s006.xlsx-Sheet0-HIEO_regulates_1_421_specific_genes
Caption: genes identified as unique to NA and HIEO treatment are listed in S2 and **S3**  List of the 1,421 genes only regulated by HIEO 0.1%.(XLSX)  Click here for additional data file
Genes (1193): AADACL2, AARS1, ABCB6, ABCB9, ABHD15, ABHD17B, ABHD6, ABLIM1, ABTB1, ACADL, ACADSB, ACER1, ACOX1, ACP3, ACP5, ACP6, ACP7, ACRBP, ACSF2, ACSL1, ACSM3, ACTA1, ACTL10, ACTR3C, ACVR1, ADAM17, ADAMTS4, ADAMTS9, ADAMTSL3, ADAT2, ADCK5, ADCY7, ADGRF1, ADGRF4, ADTRP, AEN, AFDN, AGO2, AGPAT4, AIG1, AJAP1, AJUBA, AK4, AKR1C8, AKR7A2, AKR7A3, AKR7L, ALAD, ALDH5A1, ALOX5, AMER1, ANK3, ANKEF1, ANKMY1, ANKRD12, ANKRD16, ANKRD18A, ANKRD18B, ANKRD26, ANKRD36, ANKRD36B, ANKRD42, ANKRD65, ANTXR2, APBB2, APOBEC3C, APOBR, ARHGAP11B, ARHGAP21, ARHGAP25, ARHGAP27, ARHGAP30, ARHGAP5, ARHGEF2, ARHGEF35, ARHGEF5, ARHGEF9, ARID3B, ARL4C, ARL5B, ARPC1A, ARPC1B, ARPP19, ARSG, ASAP2, ASB13, ASB2, ASGR2, ASPNAT, ASTN2, ASXL2, ATF3, ATF4, ATG2A, ATG2B, ATG9B, ATMIN, ATOSB, ATP13A3, ATP23, ATXN7L1, AURKA, AVPI1, B3GNT4, B4GAT1, BAIAP2, BAIAP2L2, BAK1, BBS9, BCAP29, BCAR3, BCL11A, BCL2L10, BCL7A, BDKRB2, BEGAIN, BEND7, BEST4, BEX2, BHLHE22, BMP2K, BMP6, BPHL, BRCC3, BTBD10, BTBD8, BTBD9, BTC, BTN3A2, BUB1, BUB1B, C10orf143, C11orf52, C11orf65, C11orf91, C11orf96, C12orf60, C15orf62, C17orf67, C19orf73, C1QL2, C1QTNF3, C21orf58, C2orf15, C2orf92, C4orf33, C5, C5AR2, C5orf34, CA11, CA9, CACNA1G, CACNA2D1, CACYBP, CALB2, CAMK1D, CAMK2G, CAMSAP2, CAND1, CAP1, CAPN2, CAPNS2, CASP1, CASP4, CASP5, CASTOR1, CAV1, CBL, CBR3, CCDC121, CCDC126, CCDC191, CCDC30, CCDC34, CCDC51, CCDC6, CCDC71L, CCDC88C, CCK, CCL18, CCNA2, CCNB1, CCNB2, CCND3, CCNYL1, CD36, CD44, CD55, CDC42BPA, CDCA2, CDCA5, CDCA7L, CDK1, CDK5, CDK6, CDKN1A, CEACAM5, CEBPB, CEBPG, CELSR2, CEMIP, CENPE, CENPH, CEP55, CEP68, CERS3, CERS6, CFAP144, CFAP263, CFAP300, CFAP418, CFAP96, CFLAR, CHD1, CHEK1, CHMP1B, CHODL, CHP2, CHST1, CHST12, CHST2, CIAO2B, CIDEB, CLCF1, CLCN5, CLDN12, CLDN14, CLDN16, CLDN5, CLEC16A, CLIC3, CLIP2, CLXN, CMA1, CNIH1, CNKSR1, CNR1, CNST, CNTNAP3, CNTNAP3B, COG5, COL21A1, COL4A6, COLGALT2, COMMD9, COQ10B, COQ2, COQ3, COX11, COXFA4L2, CPEB4, CPS1, CPT1C, CRCT1, CREB3L4, CREM, CRLF2, CRLF3, CSNK1D, CSNK1E, CST7, CSTPP1, CTAGE1, CTH, CTRB2, CTSG, CXADR, CXCL3, CXCL8, CYB561, CYB5D1, CYP3A5, CYP3A7, DALRD3, DBN1, DCAF4, DCUN1D3, DDIAS, DDIT4, DEFB1, DENND1B, DENND2B, DENND2C, DENND6A, DGKE, DHFR2, DHRS13, DHRS9, DHX58, DIAPH3, DIP2B, DIS3L2, DISC1, DLX6, DMKN, DNAAF10, DNAAF5, DNAJC28, DNPH1, DOCK6, DOK7, DOLK, DPCD, DPH3, DQX1, DRC12, DRC9, DSCC1, DSG1, DTX3L, DUSP1, DUSP4, DZANK1, E2F1, E2F2, E2F8, EBPL, EDEM1, EDNRB, EFCAB3, EFCAB7, EFNA3, EFNB1, EFNB3, EGR4, EHD3, EHD4, ELF3, ELF4, ELK3, EME2, EMP2, EPPK1, EPRS1, EPS15, ERLIN1, ERN1, ESYT3, ETV2, ETV5, ETV7, EVPL, EVPLL, EXOC4, F12, FAAH2, FABP4, FAHD1, FAM107B, FAM117A, FAM161A, FAM167A, FAM169A, FAM217B, FANCM, FANK1, FBRSL1, FBXO11, FBXO27, FBXO46, FBXO5, FBXO9, FBXW10, FBXW11, FBXW8, FBXW9, FCN3, FFAR2, FGD2, FGF2, FGFBP3, FGFRL1, FGGY, FLOT2, FLRT2, FLVCR2, FMN1, FMO1, FNTB, FOCAD, FOXJ1, FOXL2, FOXM1, FOXN2, FPGT-TNNI3K, FRMD4A, FRZB, FSBP, FTCDNL1, FTL, FUT1, FXYD3, FXYD5, FZD10, GAB2, GABPB1, GAL3ST4, GALK1, GANC, GAS2L1, GATA3, GBA2, GBP2, GCG, GDF15, GDNF, GEM, GFOD2, GFRA2, GGACT, GGCT, GINS1, GJB4, GK, GLIPR1L2, GLIS3, GLS2, GLTP, GM2A, GMFB, GMIP, GNAO1, GOT1, GP1BB, GPCPD1, GPLD1, GPR161, GPRIN2, GPSM1, GPSM2, GREM1, GRHL2, GRPEL2, GRTP1, GSK3A, GSTA2, GSTO1, GTF2IRD1, GTPBP1, GTPBP2, GULP1, H1-1, H1-5, H3C14, H4C1, HABP4, HADH, HAPSTR1, HAS1, HAUS5, HDAC2, HEATR3, HECTD1, HELLS, HEMK2, HENMT1, HES2, HES7, HGF, HIRIP3, HIVEP1, HJURP, HMGB3, HMGN3, HOMEZ, HORMAD1, HOXA2, HOXA3, HOXA5, HOXC13, HP, HPGD, HR, HS6ST1, HSD11B1L, HSD17B8, HSPA13, HSPA8, HSPA9, HSPB8, HSPH1, HTR3A, HUS1B, IDH1, IER2, IFT74, IFT80, IGFN1, IGSF22, IL17RA, IL18RAP, IL20RA, IL22RA1, IL27RA, IL33R, IL4R, IL6, IL7, INHBA, INSYN1, INTU, IQCE, IQCH, IRAK1BP1, IRAK2, IRX2, ITGAX, ITGB1, ITPKA, ITPKC, ITPR2, JMJD1C, JMJD6, JOSD1, KALRN, KBTBD6, KBTBD8, KCNE5, KCNH2, KCNJ15, KCNK1, KCNK4, KCNK7, KCNMA1, KCNMB4, KCNN4, KCTD21, KDM4D, KDM7A, KIAA0040, KIAA0513, KIAA0586, KIAA1328, KIF11, KIF15, KIF1A, KIF20B, KIF24, KIF2C, KIF4A, KIFAP3, KIFC2, KISS1R, KLC2, KLHDC7B, KLHDC8B, KLHL31, KLHL7, KLK1, KLK8, KLK9, KLRG2, KNL1, KNTC1, KRI1, KRT14, KRT17, KRT72, KRTAP3-2, KYAT1, LAMA1, LAMA4, LARP6, LCE1E, LDAH, LGR4, LHFPL2, LIAS, LIG1, LIMK2, LIN7B, LIPA, LIPT2, LMLN, LMNB1, LMTK2, LONRF3, LPAR2, LPCAT1, LPCAT4, LRATD1, LRG1, LRRC27, LRRC8C, LRRFIP2, LRRN1, LSS, LUZP1, LYNX1, LYPD2, LYRM4, LYRM7, LYSMD2, LYSMD4, MACC1, MACROD2, MAD2L1, MAFB, MAFG, MAFK, MANEAL, MAP1B, MAP1S, MAP2K6, MAP3K20, MAP3K9, MAP4K4, MAP6D1, MAP7, MAP7D1, MAPK6, MAPK8, MAPKAP1, MAPKBP1, MAPRE1, MARK3, MARK4, MARS1, MAST1, MATCAP1, MBD1, MBD5, MBLAC2, MBOAT1, MCC, MCEE, MCL1, MCM4, MCPH1, MEAF6, MED30, MED8, METTL25, MFSD2A, MGAT5, MGST2, MIA2, MID1IP1, MID2, MINDY1, MIPEP, MKI67, MKRN2OS, MMAB, MMS22L, MN1, MNMIP1, MNT, MOCOS, MOK, MORC4, MORN4, MOSMO, MOSPD3, MPDU1, MRM1, MSH5, MST1, MT1E, MTBP, MTMR11, MUC15, MUSK, MVK, MYL12A, MYO1B, MYO1F, MYO9B, MYOF, NAA50, NABP1, NADSYN1, NAGPA, NAIF1, NAIP, NAMPT, NAP1L2, NAPSA, NCF1, NCF2, NDC80, NEBL, NEIL1, NEO1, NETO2, NEURL2, NFAT5, NFIA, NGF, NGFR, NHLRC1, NIBAN1, NIPA1, NIPAL3, NIPSNAP1, NKD1, NKD2, NOS3, NPC1, NQO2, NR4A2, NRBF2, NRG1, NRIP1, NRIP3, NRP2, NSD2, NT5DC1, NT5DC2, NT5E, NTHL1, NUBPL, NUDT13, NUDT4, NUDT7, NUDT8, NUF2, NUP210, NUP58, NUSAP1, OAS2, OAS3, OAZ3, OGFOD2, OMA1, OSBPL9, OSGEP, OSMR, OSTM1, OVOL1, P2RX4, PAFAH1B3, PAFAH2, PAQR7, PARD6B, PASK, PAX1, PBK, PBX4, PCDHGB1, PCLAF, PCNX1, PCP2, PCYOX1, PDE4DIP, PDGFB, PDK4, PDLIM2, PDLIM5, PDLIM7, PDP1, PDZD2, PELI1, PEX11G, PFKFB2, PGLYRP3, PGLYRP4, PHF24, PHYHD1, PI4K2A, PIF1, PIGV, PIH1D2, PIK3C2B, PJA1, PKIA, PLA2G7, PLCD3, PLCXD1, PLCXD2, PLD1, PLEKHA7, PLEKHH2, PLEKHM1, PLEKHO1, PLK1, PLLP, PLS1, PLXNB1, PML, PNPLA1, PNPLA3, PNPLA4, PNPLA5, POC5, POF1B, POFUT3, POGLUT1, POLR1A, POLR2E, POLR3H, PON2, PPARA, PPARGC1B, PPDPFL, PPFIA3, PPFIA4, PPM1N, PPOX, PPP1R3C, PPP2R5B, PPP2R5C, PPP4R1, PPP4R4, PRADC1, PRDM10, PRDM2, PRELID2, PRELID3B, PRKCD, PRKCE, PRMT7, PRNP, PROM2, PROS1, PRR11, PRRT1, PRRT3, PRSS8, PRXL2A, PRXL2B, PTCD2, PTCH1, PTGER3, PTHLH, PTK2B, PTPN1, PTPN13, PTPN20, PTPN3, PTPRF, PTTG1, PTTG2, PUS10, PXMP4, PXN, PYCR3, R3HDM4, RAB11FIP1, RAB3IP, RAB40B, RAB43, RAC2, RAET1E, RAPH1, RBBP5, RBCK1, RBM24, RBMXL1, RECQL4, REEP6, RESF1, RFC5, RFFL, RFX2, RGMA, RGP1, RHBG, RHOC, RHPN1, RIC3, RIGI, RIN1, RMI2, RNASET2, RNF152, RNF223, RNF39, RNFT2, ROGDI, RPS6KA2, RPS6KA3, RPS6KA5, RPTN, RSPH1, RSPO3, RTN4R, RUBCN, RUMY2, RUNX1, RUSC2, RWDD2B, RXRA, S100A11, S100A14, S100A2, S100A7A, S100B, S1PR4, SAC3D1, SACK1G, SAMD12, SAMD8, SANBR, SARM1, SARS1, SAT1, SCCPDH, SCFD2, SCLT1, SCRN3, SDR9C7, SDS, SEC14L1, SEC16B, SEPTIN10, SERAC1, SERINC2, SERPINA9, SESN1, SETMAR, SFMBT1, SFTPD, SFXN5, SGCG, SH3KBP1, SH3RF1, SH3RF2, SH3TC1, SHC4, SHCBP1, SIGIRR, SIGLEC16, SIRT3, SKA2, SLC12A7, SLC16A5, SLC16A6, SLC18B1, SLC20A1, SLC20A2, SLC25A12, SLC25A33, SLC27A3, SLC27A4, SLC27A5, SLC29A4, SLC2A11, SLC37A4, SLC3A2, SLC41A1, SLC44A5, SLC6A9, SLC75A1, SLC9B1, SLITRK6, SLMAP, SLPI, SMCO2, SMG9, SMIM13, SMPDL3B, SMS, SMURF1, SNX32, SNX9, SORD, SOWAHC, SOWAHD, SOX6, SOX9, SP110, SPA17, SPATA6, SPC24, SPC25, SPEF1, SPIN3, SPIRE1, SPOPL, SPRED2, SPRR1A, SPRR1B, SPRR2A, SPRR2B, SPRR2D, SPRR2G, SPRY3, SPTBN2, SPTLC2, SPTSSB, SRA1, SRD5A1, SRD5A3, SRGAP2, STAM, STAT1, STAU2, STC1, STH, STIL, STIM2, STK36, STRN3, STX11, STX19, STX3, STXBP4, STXBP5L, SUFU, SVIP, SYCE3, SYNDIG1, SYNJ2, SYTL1, TACC3, TANGO2, TARBP1, TARS1, TASL, TBC1D14, TBC1D19, TBC1D2, TBC1D25, TBCK, TBX2, TCAF2, TCEA1, TCEANC2, TCERG1L, TCF7, TCTN2, TDRD6, TESK1, TET3, TEX30, TGIF1, TGM3, THBD, THEM4, THYN1, TIAM1, TKFC, TKTL1, TLNRD1, TLR5, TM7SF2, TM7SF3, TMED5, TMEM117, TMEM121, TMEM129, TMEM143, TMEM14A, TMEM158, TMEM178B, TMEM213, TMEM218, TMEM236, TMEM237, TMEM238L, TMEM25, TMEM253, TMEM38B, TMEM81, TMOD2, TMTC4, TNF, TNFRSF11B, TNFRSF21, TNFRSF25, TNNI3, TOMM34, TOP1, TOR1AIP1, TP53, TP63, TPD52L2, TPPP, TPTEP2-CSNK1E, TPX2, TRDMT1, TRIB1, TRIM27, TRIM29, TRIM31, TRIM34, TRIM44, TRIM59, TRIM6, TRIM66, TRIM7, TRNP1, TSC22D2, TSEN2, TSTD3P, TTC5, TTC7A, TTC7B, TTC8, TTLL11, TUBA1C, TUBGCP5, TYRP1, UBALD2, UBE2C, UBE2D3, UBE2T, UBE3D, UFD1, UFSP1, UGT1A6, UNC5B, UROD, UROS, USP2, USP32, USP6, UTRN, VASP, VAV2, VGF, VPS37B, VPS53, VSNL1, VWA2, WARS1, WDR31, WDR53, WDR54, WDR81, WFDC5, WIPI1, WLS, WNT10A, WNT3A, WNT5A, WNT7B, WWTR1, XG, XK, XKR6, XKRX, XPO6, XYLT1, YOD1, YWHAH, YWHAQ, ZBTB34, ZC2HC1C, ZC3H6, ZDHHC18, ZFAND3, ZFAND5, ZFP14, ZFP64, ZFP69, ZFTRAF1, ZFYVE9, ZHX3, ZKSCAN4, ZKSCAN7, ZMYM3, ZMYND12, ZNF107, ZNF174, ZNF185, ZNF19, ZNF212, ZNF248, ZNF253, ZNF273, ZNF280D, ZNF285, ZNF30, ZNF319, ZNF346, ZNF365, ZNF396, ZNF436, ZNF485, ZNF486, ZNF497, ZNF516, ZNF518A, ZNF519, ZNF527, ZNF577, ZNF605, ZNF66, ZNF697, ZNF770, ZNF792, ZNF793, ZNF836, ZNF841, ZNF846, ZNF891, ZP3, ZP4, ZRANB3, ZSWIM6, ZYX

Column: pone.0268384.s004.xlsx-Sheet0-HIEO_and_NA_share_1_008_genes
Caption: NA exposure. The Venn diagram illustrated that HIEO and NA have 1,008 expressed genes (**S1 Table**)  List of the 1,008 commun genes between NA 0.03% and HIEO 0.1%.(XLSX)  Click here for additional data file
Genes (844): AADAC, ABCA12, ABCC3, ABHD17C, ABTB3, ACAP3, ACOT7, ACSL3, ACSS1, ACVR1C, ADAM8, ADAT2, ADGRG6, ADISSP, ADM2, AGXT, AK7, AK8, AKIRIN2, AKR1B10, AKR1B15, ALAS1, ALDH3A1, ALDH3A2, ALDH7A1, AMDHD1, AMN1, ANK3, ANKFN1, ANKMY1, ANKRD35, ANKRD36C, ANLN, ANTXR1, ANXA1, ANXA3, AOPEP, APCDD1, APOBEC3F, AQP3, AREG, ARG1, ARG2, ARHGAP21, ARHGAP24, ARHGEF15, ARHGEF37, ARL4D, ARL9, ARNT2, ARRB1, ARSF, ARVCF, ASNS, ASPG, ASPM, ASPN, ATP10B, ATP13A3, AVIL, AVPI1, B3GNT2, B3GNT3, B3GNT5, B3GNT8, B4GALT6, BAIAP2, BAIAP2L1, BAMBI, BBOF1, BBOX1, BCHE, BCL11A, BCL2L1, BDH1, BIRC5, BLNK, BRD3OS, BRME1, BSPRY, BTN3A1, C12orf56, C14orf132, C14orf93, C17orf67, C1QB, C1orf167, C1orf210, C2CD4B, C2CD4C, C2orf92, C6orf141, C8orf48, CA2, CABLES1, CABYR, CACNA1S, CAMK2B, CAMK2N2, CAPN14, CAPS2, CARD9, CAST, CCDC138, CCDC171, CCDC85A, CCDC88C, CCDC9, CCL27, CCNB1, CCNE1, CCR5, CD14, CD164L2, CD1A, CD207, CD24, CD274, CD68, CDC50B, CDC7, CDCA3, CDCA7, CDCP1, CDHR1, CDT1, CDYL2, CEACAM1, CEACAM3, CENPA, CENPF, CENPM, CENPP, CEP162, CERS3, CFAP418, CFAP44, CFAP73, CFAP92, CGA, CHAC1, CHRNA3, CHST6, CIDEA, CKAP2, CKB, CLCA2, CLCN4, CLDN7, CLDN8, CLEC2A, CLMB, CLXN, CMPK2, CNPY4, CNTNAP3, CNTNAP3B, COL17A1, COL4A4, COL7A1, COL9A3, COMMD9, COMP, COQ8A, CP, CPT1A, CRACDL, CREB3L4, CRNN, CROT, CSF1R, CSRNP3, CTNNBIP1, CTSL, CX3CR1, CYB5R2, CYP1A1, CYP24A1, CYP27B1, CYP2J2, CYP4B1, CYP4F22, CYP4F3, CYSLTR1, CYSTM1, D2HGDH, DACT2, DAPL1, DAPP1, DCANP1, DCBLD1, DDX60, DEDD2, DENND1B, DENND1C, DHRS7, DIAPH3, DIS3L, DLG2, DLGAP5, DNAAF11, DNAH11, DNAH9, DNAJB5, DNMT3B, DOCK11, DRAP1, DSC1, DSG3, DTWD2, DUSP19, DUSP5, DUSP6, DUSP7, DYNC2H1, DYSF, DZIP1L, DZIP3, EBI3, EEF2K, EFHC2, EFHD2, EFL1, EFS, EHHADH, EHMT2, EID3, EIF2S2, EIF4EBP1, EIF5A2, ELOVL1, ELOVL4, ELOVL7, ENDOG, ENHO, ENKUR, ENTPD7, EPGN, EPHA2, EPHB6, EPHX2, ERAP2, ERCC1, EREG, ERGIC1, ERP27, ESPN, ESR1, ESYT3, EVL, EXOC3L4, EXPH5, F2R, FA2H, FAABTP, FADS6, FAM110C, FAM110D, FAM161A, FAM240C, FAM81A, FAM90A1, FAT2, FAT3, FBF1, FBLIM1, FBXO15, FBXW10B, FCER1A, FCGBP, FDXR, FERMT1, FGFR2, FGFR3, FIG4, FKBP1A, FKTN, FLRT3, FMNL2, FMO2, FNDC10, FNDC11, FOSL1, FOXI2, FOXN2, FOXP1, FOXQ1, FRAS1, FRAT1, FRK, FRMD3, FRMD4A, FSCN1, FTCDNL1, FUT3, FUT6, FXYD3, GALM, GALNT3, GALT, GAMT, GAREM1, GARS1, GAS1, GAS2, GAS6, GATB, GATM, GDAP1, GDPD2, GFPT1, GFUS, GGCT, GGH, GJB3, GJB5, GK, GK3, GLYATL1, GM2A, GNA15, GOLGA7B, GPAT3, GPR155, GPR15LG, GPR183, GPRIN1, GPT, GPX2, GRAMD1B, GRAMD2B, GRB7, GRHL3, GRK6, GSAP, GSDMA, GSTA3, GSTA4, GSTA5, H3-7, HAAO, HACD4, HAL, HAS3, HBEGF, HCK, HELLS, HERC6, HES2, HES5, HEXIM2, HHAT, HIVEP3, HMMR, HMOX1, HOXA6, HPSE, HS3ST1, ID1, IFI27, IFI35, IFI44L, IFI6, IFIH1, IFIT1, IFIT2, IFIT3, IFNE, IFT140, IGF2BP2, IGFBP3, IGSF9B, IKBKE, IKZF2, IL12RB2, IL13RA2, IL18, IL1A, IL24, IL33, IRAG2, IRF4, IRX2, ISG20, ISL1, ITGB2, IVL, JAG2, JPH2, KBTBD3, KCNG1, KCNH2, KCNJ15, KCNJ2, KCNK1, KCTD1, KIF16B, KIF21B, KIF25, KLF6, KLHL3, KLHL41, KLK13, KLLN, KLRG1, KPLCE, KREMEN1, KREMEN2, KRT1, KRT10, KRT14, KRT2, KRT5, LAMB4, LANCL3, LCE2A, LCN2, LDLR, LHX1, LIAT1, LILRA6, LILRB1, LILRB2, LIMA1, LIMCH1, LIPE, LIPG, LIPN, LMO1, LOC728743, LPAR3, LPAR5, LRCH4, LRP4, LRRC25, LRRC8A, LRRC8C, LRRFIP1, LSP1, LY6D, LY6H, LYG2, LYPD3, MAB21L3, MAF, MAFG, MAN1C1, MAP1B, MAP1LC3B, MAP3K20, MAP3K21, MAPK14, MAPK6, MAPKAP1, MAPT, MARCHF3, MARS1, MAST4, MAT1A, MAZ, MBOAT2, MCMDC2, MDGA1, MET, METAP1D, MFSD6L, MGAT5B, MIA2, MICAL2, MIOX, MLIP, MLKL, MLXIPL, MMACHC, MMP1, MMP10, MMP3, MMRN2, MNX1, MORN1, MOSMO, MPDU1, MPEG1, MPHOSPH6, MPRIP, MPZL2, MPZL3, MTERF2, MTHFD1L, MTHFD2, MX1, MXD1, MXD4, MYB, MYD88, MYOM3, MYRFL, NABP1, NAIP, NALF2, NANOG, NAPEPLD, NCF4, NEDD4L, NFASC, NGEF, NKX6-2, NMI, NMU, NOXA1, NPPB, NPTX1, NR4A3, NREP, NRG4, NRIP1, NTF4, NTSR1, NUDT4, NUDT6, NYNRIN, OAS1, OAS2, OASL, OBSCN, ODAD1, ODC1, OIP5, OSBP2, OSBPL10, OSGEPL1, OTUB2, OXER1, P2RY14, P2RY6, PACC1, PADI1, PAFAH2, PAIP2B, PANK1, PANX2, PAQR5, PARD6B, PARP10, PARP9, PARPBP, PCP4L1, PCSK9, PDCD4, PDE4DIP, PDK2, PDLIM5, PDZK1IP1, PFDN2, PHLDA1, PHLDA2, PHLDB2, PHYHIP, PIK3C2G, PITPNC1, PITPNM1, PITX1, PJVK, PKIB, PKP2, PLA2G4D, PLA2G4E, PLAAT1, PLAAT5, PLAT, PLCXD1, PLCXD2, PLEK2, PLEKHG5, PLEKHM1, PLIN2, PLTP, PMFBP1, PNLIPRP3, PNP, POLE2, POTEJ, POU3F1, POU3F3, PPARD, PPP1R1C, PPP1R26, PPP2R2C, PPP4R4, PRDM1, PRDX2, PRKCB, PRR22, PRSS2, PRSS22, PRSS3, PSAT1, PSMB9, PSTPIP2, PTAFR, PTGS1, PTP4A1, PTPN12, PTPN6, PTPRE, PTPRH, PXMP4, PYCARD, PYDC1, RAB15, RAB3B, RAB7B, RABEPK, RAC3, RAD54B, RAP1GAP, RASSF4, RASSF9, RAX, RBBP8NL, RBM43, RBP5, RCOR1, RDH12, RGS1, RHEX, RHOF, RIDA, RIGI, RIMS3, RIN2, RIPOR3, RLN2, RNASET2, RNF222, RORC, RPH3AL, RPL39L, RRAS2, RTP4, S100A16, S100P, S1PR5, SAA1, SAA2, SAA4, SACK1A, SACK1D, SAMD9, SAMD9L, SCN4B, SDC1, SDCBP2, SEC14L2, SERPINB1, SERPINB13, SERPINB2, SERPINB5, SERTAD4, SESN2, SGMS2, SH2D2A, SH2D5, SHMT1, SHROOM2, SIAE, SIAH2, SIGLEC10, SIPA1L2, SIRT4, SLA, SLAMF8, SLC10A6, SLC16A1, SLC18A2, SLC1A3, SLC1A5, SLC1A6, SLC25A10, SLC26A4, SLC26A9, SLC28A3, SLC2A3, SLC2A5, SLC2A6, SLC33A2, SLC35D4, SLC39A10, SLC39A2, SLC44A3, SLC46A2, SLC47A1, SLC47A2, SLC4A7, SLC52A1, SLC5A1, SLC5A3, SLC6A14, SLC7A11, SLC7A4, SLC7A5, SLC9A1, SLC9A7, SLC9A9, SLCO4A1, SLFN12, SLITRK6, SMARCD3, SMOX, SMTN, SNAP47, SNRK, SOX15, SOX21, SPACA4, SPACA9, SPG7, SPIN4, SPRED3, SPRR3, SRXN1, ST3GAL6, ST8SIA1, STAM, STAR, STARD5, STC2, STK17A, STK26, STK39, STK40, STRIP2, STX1A, SULT2B1, SUSD2, SUSD3, SYN1, SYNE1, SYT12, SYT17, SYT8, SYTL1, TAGLN3, TCEA3, TCF7, TECR, TEDC2, TENM4, TENT5B, TGFA, TGFB1, TGM1, TGM2, THBS3, THEM5, THSD4, TINF2, TIPE2, TLR3, TM4SF1, TM4SF19, TMC7, TMCC3, TMED7-TICAM2, TMEM125, TMEM144, TMEM154, TMEM201, TMEM25, TMEM266, TMEM41B, TMEM45B, TMEM92, TMPRSS7, TMT1A, TNFRSF10C, TNFRSF12A, TNFRSF18, TNFRSF19, TNFSF10, TNNI2, TNNT1, TNP2, TOP2A, TOR4A, TP53AIP1, TPM4, TRABD2B, TRAPPC6A, TRERF1, TRIB3, TRIM10, TRIM15, TRIM45, TRMT6, TRMT9B, TROAP, TRPC6, TRPV6, TSPAN10, TTC39A, TUBB8B, TXLNB, TXNRD1, UBA7, UBE2H, UBQLNL, UGCG, ULBP1, UNC93A, UPP1, UROS, USB1, USH1G, USP43, USP53, UTRN, VAV1, VAV3, VENTX, VLDLR, VMP1, WFDC2, WNK4, WNT16, WNT2, WNT4, WNT7B, XAF1, XCR1, XPO6, XPOT, YARS1, ZCWPW2, ZFYVE28, ZMYM3, ZNF165, ZNF287, ZNF296, ZNF658, ZNF773, ZSCAN31, ZSWIM5, ZWINT

Column: pone.0268384.s005.xlsx-Sheet0-NA_regulates_129_specific_genes
Caption: and 1,421 genes identified as unique to NA and HIEO treatment are listed in **S2**  List of the 129 genes only regulated by NA 0.03%.(XLSX)  Click here for additional data file
Genes (110): ABCB4, ABCG4, ABI3BP, ACKR1, ACOT11, AIF1, ANKRD22, APBA1, APOL1, APOL4, ARHGAP24, ARHGAP28, ARHGAP42, ATP2C2, BNC1, C16orf89, C1QA, C1QC, C1QTNF3, CCL4, CD248, CEP112, CFAP251, CFB, CGREF1, CHD6, CLEC10A, CLEC14A, CMTR2, CNTLN, COLQ, CXCL17, CYBB, CYP1A1, DKK2, DLL4, DPF3, ELANE, EPCAM, ERRFI1, ESR1, FABP5, FABP9, FAM180B, FCGR2B, FGFBP1, FIBIN, GAB3, GALM, GALNT12, GAS2L3, GBP5, GHR, IFIT2, IFITM1, KCNK2, KCP, KRT35, KRT74, LAIR1, LCE5A, LHX2, LILRA3, LMCD1, LRP8, LRRC2, MATN4, MEGF6, MLLT3, MSMO1, NPR1, PAG1, PBXIP1, PDE4DIP, PDZRN4, PGM2, PI16, PLCB2, PLVAP, PPM1L, PTGES, PTGIR, PTGIS, PTPRZ1, RAP2B, RIBC1, ROBO4, RPRML, RSAD2, SAMHD1, SCARA5, SERPINB4, SH2D3C, SIGLEC6, SLC25A29, SLC29A2, SMOC2, SNTG2, SPEF2, STAB1, SYNE1, TPPP3, TRANK1, USP18, UTRN, VSIG4, WDFY4, ZBTB16, ZNF423, ZNF618
